Source: Rummagene, which extracts columns of genes from supplementary tables. Genes are given as human symbols even where the study used another organism, and not in the table's order.

Genes (28): ACKR2 ACTB ANPEP BHLHE40 CAMK1G CD14 CD36 CEBPD CHODL CIDEA COL9A1 CXCR4 ECM1 EGF ERBB4 FMO2 LALBA LRG1 NCALD P2RX7 PPIA RCBTB1 RGS2 SCRG1 SHC4 SPP1 TC2N TDRD1
Column: 12864_2023_9136_MOESM2_ESM.docx-1-Supplementary_Table_3_Primer_sequences_used_for_qPCR_amplifications_of_differentially_expressed_genes_in_the_mammary_parenchyma_of_CTL_T7_and_T20_gilts
Caption: The list of up- and down-regulated genes (Additional file **2**)  Additional file 2: Supplementary Table 2. List of up- and down-regulated genes in the mammary parenchyma of T20 compared to CTL gilts. This is a unique gene list that was uploaded in the DAVID bioinformatics resource database for functional annotation clustering of differentially expressed genes. Supplementary Table 3. Primer sequences used for qPCR amplifications of differentially expressed genes in the mammary parenchyma of CTL, T7 and T20 gilts

Genes (629): AASDHPPT ABCA13 ACAT1 ACBD6 ACKR2 ACOT13 ACSF2 ACSL3 ACSL6 ACSS3 ACTG2 ACVR2A ADAMTS6 ADAMTS9 ADAMTSL4 ADCY1 ADD3 ADSS1 AFF2 AGPAT3 AHDC1 AHR AIMP1 AKAP11 AKR1B1 ALDH1B1 ALDH2 ALDH6A1 AMIGO3 AMPD3 AMT ANGPTL4 ANKH ANKRD22 ANPEP AOAH AOX1 APBB2 ARHGEF4 ARRDC3 ARSA ATG10 ATIC ATOSA ATP1B2 ATP2B2 ATP6V1D AUTS2 B3GALT2 B3GALT5 BACE1 BACH2 BCHE BCO2 BDH1 BEX1 BEX3 BHLHE40 BIRC5 BLZF1 BMP1 BPHL BRICD5 BTF3 C1GALT1 C3 C9 CACNA2D3 CAMK1G CAPG CASK CASP1 CAT CCDC14 CCDC181 CCL23 CCN6 CCND1 CCND2 CCND3 CCNJ CCR10 CCT2 CCT7 CD14 CD209 CD36 CD59 CD69 CD79A CD82 CDC5L CDCA7L CDS1 CEBPD CEP20 CEP290 CGNL1 CHDH CHI3L2 CHL1 CHODL CHRDL2 CHRM1 CHRNB4 CHST8 CIDEA CIRBP CISH CITED2 CKMT2 CLYBL CNIH2 CNN1 COBL COL9A1 COPG2 CP CPM CPSF6 CREB3L1 CRELD2 CRISP3 CRLS1 CROT CSF2RA CSN3 CSRP1 CSRP2 CTNNB1 CTSC CTSH CXCL2 CXCL8 CXCR4 CYP27A1 CYP27B1 CYP51A1 CYSTM1 CYTIP DAB2 DBI DDR2 DERL3 DGUOK DLG3 DMD DMRTA1 DNAJB11 DNAJC28 DNAJC6 DNASE1L1 DNMT3A DNMT3B DOK5 DPH3 DPP10 DRAM2 DSP DSTYK DTL DTNB DTX4 DUOX1 DUOXA1 DYNC2LI1 ECM1 ECSCR EDEM1 EEF1B2 EEF1D EGF EIF2S3 EIF3D EIF3E EIF3G EIF4A2 EIF4EBP2 ELOVL5 ELOVL6 EMP1 EMP2 ENAH EPC2 ERBB4 ERCC8 ESD ETFB EZH2 FAH FAM135B FAM13C FAM171A1 FAR1 FAT2 FBXL7 FCGR2B FGD1 FHDC1 FLVCR2 FMO2 FMOD FNBP4 FOLR1 FOLR2 FOS FOXO1 FPGS FRMPD1 FTSJ3 FXYD2 FXYD6 FYB1 GALNT15 GALNT3 GCLC GFPT1 GHR GKAP1 GLTP GNAT1 GNB4 GNG2 GPALPP1 GPM6B GPR137C GPX1 GRAMD1B GREB1L GRHL3 GRN GSKIP GUCY1A1 HACD3 HACL2 HCRTR1 HELLS HERPUD1 HIGD2A HM13 HMGB2 HMGN2 HMGN3 HNRNPA1 HNRNPDL HP HPGD HPRT1 HS3ST1 HS6ST1 HSD17B7 HSD17B8 HSDL2 HSP90AB1 HSP90B1 HSPA13 HSPA5 HSPE1 HTATIP2 HYOU1 IFNGR2 IGF1R IKZF2 IL13RA1 IL17RC IL1RN IL2RG IL6R IMPDH2 IPO5 IQUB IRX3 ITGA2 ITGB6 ITPR2 JCHAIN KAT7 KCNA3 KCNH8 KCNJ15 KCTD8 KDELR3 KHDRBS1 KIAA1191 KIF16B KITLG KLHL15 KREMEN1 LALBA LCLAT1 LGMN LGR6 LIMK2 LINGO1 LIPG LIPT1 LITAF LONRF3 LOXL1 LPIN2 LRG1 LSAMP LSM3 LSS LTA4H LTF LZTS1 MAB21L3 MALL MAN1A1 MAN1A2 MAN1C1 MAN2A1 MANF MAOB MAP2 MAP4K2 MARK4 MASP2 MB21D2 MBTD1 MCL1 MDFIC MEGF8 MFSD6 MID2 MIGA1 MMP16 MOCS1 MRPL14 MRPL39 MRPL46 MSLN MT1A MTERF2 MTMR12 MTMR2 MTMR6 MYB MYC MYD88 MYLIP MYO5C MZB1 N4BP2 NAF1 NAGA NAP1L1 NCALD NEBL NECAB3 NEDD9 NET1 NFE2L1 NFIL3 NFIX NICN1 NIPAL1 NIPAL3 NOD1 NOL4L NOP16 NPC2 NPM1 NRAP NRP1 NSA2 NT5E NTRK3 NUDT5 OCRL ODAM ORAI1 ORMDL1 OSGEPL1 OSMR P2RX7 PABPC4 PAM PAPLN PAPSS2 PAQR6 PBX2 PCBD1 PCNX1 PDE4A PDE4D PDE6D PDE9A PDGFC PDIA4 PDLIM1 PDZRN3 PEBP1 PFKFB2 PGLYRP1 PHACTR1 PHC1 PHLDA2 PICK1 PIGR PIK3C3 PIM1 PKD2 PLB1 PLCH1 PLEKHD1 PMM1 PPARGC1A PPIB PPM1M PPP1R3B PPP2R3A PRDX3 PRDX4 PRDX6 PRLR PRNP PRR16 PRSS8 PSAT1 PSEN2 PSME1 PSME2 PTGER4 PTK7 PTPN6 PYCR1 RAB11FIP5 RAI2 RALGDS RANBP17 RAPGEF4 RARG RASEF RASSF4 RAVER2 RBFOX1 RCBTB1 RFX3 RGS2 RHBDF1 RHOF RHOU RIPK3 RND1 RNF113A RNF125 RNF144B RNF24 RPL10A RPL11 RPL22 RPL24 RPL27 RPL31 RPL34 RPL35A RPL36 RPL9 RPS20 RPS3 RPS3A RRAS RSPO1 RTL6 RUFY1 S100A12 S100B SCAI SCARB2 SCD SCP2 SCRG1 SCRN1 SDF2L1 SEC22C SEC24A SEC24D SEC61A2 SELENOM SEPTIN10 SEPTIN6 SERHL2 SERTAD4 SESN3 SFXN4 SFXN5 SGMS2 SHC4 SHMT2 SIMC1 SLAMF7 SLC12A4 SLC16A1 SLC16A10 SLC16A11 SLC1A1 SLC25A35 SLC25A36 SLC26A7 SLC30A3 SLC35A2 SLC35E1 SLC36A1 SLC38A12 SLC39A7 SLC44A4 SLC4A4 SLC5A5 SLC5A6 SLC6A14 SLC6A6 SMIM22 SMN1 SMPDL3B SNRPD1 SNRPE SNRPF SNRPG SNX5 SOD2 SORCS1 SOX9 SPP1 SRM SRPRA SRPRB SRXN1 SSRP1 ST3GAL1 ST3GAL5 ST6GAL1 ST6GAL2 STARD10 STARD8 STAT3 STING1 STK26 STOM STOX2 STXBP1 SUB1 SUCLG1 SULF2 SURF4 SYNM SYS1 TAF1B TBC1D14 TBC1D22A TBC1D31 TBC1D8B TC2N TCF7L2 TCN1 TDRD1 TENT5A TENT5C TESC TET1 TFAP2C TGFA THAP12 THRB TIAM1 TIMM9 TIMP2 TINAGL1 TLR2 TLR4 TM4SF1 TMC4 TMEM106A TMEM141 TMEM164 TMEM214 TMEM38A TMEM63B TMLHE TNFRSF17 TNK2 TOMM20 TP53INP1 TRAF7 TRAP1 TRIM13 TRPV2 TSPAN14 TSPAN3 TTC29 TTC38 TTC8 TTC9C TTLL7 TUBA1C TUT4 TWF1 TXNDC5 UBL3 UBR5 UGT8 UNC5B UPK1B USP13 USP2 UXS1 VAMP4 VAV1 VDR VMP1 VWA3B WBP1L WBP2 WDHD1 WEE1 XDH XPNPEP1 ZBTB33 ZDHHC17 ZDHHC2 ZFP62 ZMIZ1 ZNF277 ZNF518A ZNF567 ZNF618 ZNF792 ZNRF3
Column: 12864_2023_9136_MOESM1_ESM.xlsx-Total_genes-SYMBOL
Caption: in mammary parenchymal tissue between T20 and CTL gilts, according to our filter criteria (**1**)  Additional file 1: Supplementary Table 1 Complete database of differentially-expressed genes in the mammary parenchymal tissue of T20 vs CTL gilts. The following filter criteria were used: 1.5-fold change and an adjusted P-value ≤0.05

Paper: PMC9875420
